Paper: PMC11346574
Source: Rummagene, which extracts columns of genes from supplementary tables. Genes are given as human symbols even where the study used another organism, and not in the table's order.

Column: KONI_13_2392898.nxml-Table_3-Panel
Genes (25): CD14, TNF, IL2, CD19, CD4, CD69, CXCR5, NCAM1, CD24, CR2, CD27, CD40LG, CD38, IL7R, FOXP3, TNFRSF9, CD33, ITGAX, FUT4, CD68, CD8A, LAMP1, SDC1, BCL6, ITGAE
